Paper: PMC12800293
Source: Rummagene, which extracts columns of genes from supplementary tables. Genes are given as human symbols even where the study used another organism, and not in the table's order.

Column: 41467_2025_67171_MOESM1_ESM.pdf-0-Gene_Name
Genes (23): ATR, ATRIP, ATRX, BOD1L1, CHEK2, DDX39A, DNA2, FANCA, HLTF, MRC1, MUS81, PARP1, POLD3, RAD51, RAD51B, RAD51D, RFWD3, SMARCAL1, TIMELESS, TIPIN, TOP2A, TP53BP1, VHL

Column: 41467_2025_67171_MOESM4_ESM.xlsx-Supp_Fig_1B-Differential_Gene_Expression_EP300_Mut_NA2_NA3_vs_EP300_WT_NA1_NA4
Genes (2389): A4GALT, AACS, AAGAB, AASS, ABCA1, ABCA12, ABCA2, ABCA4, ABCB1, ABCB10, ABCD1, ABCD4, ABHD14B, ABHD17A, ABHD17B, ABHD2, ABHD3, ABI1, ABTB3, ACADS, ACADSB, ACAP1, ACBD6, ACKR3, ACO1, ACOT11, ACSL6, ACSM3, ACTN1, ACTN4, ACVR1B, ACY1, ADA, ADAM19, ADAMTS3, ADAMTS7, ADAMTSL4, ADARB1, ADCY4, ADGRD1, ADGRE1, ADGRE2, ADGRG1, ADGRG2, ADGRG3, ADGRL1, ADGRL3, ADH5, ADIPOR1, ADORA2B, ADSS1, AEN, AFAP1, AFAP1L2, AFF2, AFG2A, AFP, AGA, AGAP1, AGPAT3, AHCTF1, AHCY, AHCYL1, AHDC1, AHI1, AHNAK, AIG1, AIM2, AIMP1, AIP, AJUBA, AKAP5, AKAP8L, AKNA, AKR1E2, AKR7A2, AKT1, AKTIP, ALAS1, ALB, ALCAM, ALDH18A1, ALDH1B1, ALDH1L1, ALDH5A1, ALDOC, ALKBH2, ALOX5AP, ALPK2, ALPK3, AMIGO2, AMPD2, AMY2B, ANAPC13, ANAPC7, ANK3, ANKH, ANKRD13A, ANKRD18A, ANKRD27, ANKRD28, ANKRD40, ANKRD55, ANO2, ANO6, ANO8, ANO9, ANTXR2, ANXA1, ANXA2R, AOAH, AOC1, AP1S3, AP2B1, AP3S2, APBB1, APLP2, APOBEC3D, APOBR, APOD, APOL4, APOO, APP, AQP4, ARAP2, ARC, ARF5, ARFGEF1, ARFGEF3, ARHGAP1, ARHGAP26, ARHGAP30, ARHGAP31, ARHGAP32, ARHGAP35, ARHGAP39, ARHGAP45, ARHGAP9, ARHGEF17, ARHGEF19, ARHGEF2, ARHGEF39, ARHGEF4, ARID2, ARID4B, ARID5A, ARL2, ARL6, ARL6IP6, ARL8B, ARMC12, ARMC5, ARMH1, ARPC2, ARRDC2, ARSB, ARSK, ARV1, ARX, ASAP1, ASL, ASNSD1, ASPH, ASPSCR1, ASTN2, ATE1, ATF6, ATG16L1, ATG2B, ATG9A, ATIC, ATOSB, ATP11A, ATP12A, ATP1A1, ATP2B4, ATP2C1, ATP5MF, ATP6AP2, ATP6V0E2, ATP6V1E2, ATPSCKMT, ATRNL1, ATXN7L1, ATXN7L2, AUP1, AXDND1, AZIN1, B3GAT3, B3GLCT, B4GALT1, B9D1, BACE2, BACH2, BAG3, BAIAP2, BAIAP2L1, BATF, BAZ1A, BAZ2B, BBS7, BCAP29, BCAR3, BCAS1, BCL2L10, BCL2L11, BCL9L, BCORL1, BEND6, BEST4, BEX4, BHLHE22, BHLHE40, BICD2, BIN1, BIRC3, BLMH, BMAL1, BMP1, BMP5, BMP8B, BNC2, BORCS7, BRAF, BRCA1, BRCA2, BRD3OS, BRD9, BROX, BSDC1, BSN, BTBD10, BTF3L4, BTN3A1, BTN3A3, BTNL3, BUB3, BUD31, C10orf88, C11orf21, C12orf75, C14orf93, C16orf54, C1QL1, C1R, C1orf21, C1orf35, C1orf53, C21orf91, C2CD4C, C2orf72, C3AR1, C3orf52, C3orf80, C5, C5AR2, C7orf25, CABIN1, CACHD1, CACNA1A, CACNA1D, CACNA2D4, CACNB2, CACNB4, CADM1, CALHM2, CAMK2D, CAMK2N1, CAMSAP1, CANT1, CAP1, CAPG, CAPN12, CAPN15, CAPN3, CAPSL, CAPZB, CARD19, CARD9, CARHSP1, CARMIL1, CASK, CASKIN2, CASP3, CASTOR1, CASZ1, CATSPERZ, CAVIN1, CBFA2T3, CBLN2, CBR1, CCDC102B, CCDC127, CCDC14, CCDC144A, CCDC167, CCDC32, CCDC50, CCDC61, CCDC69, CCDC78, CCL23, CCM2, CCNA1, CCNA2, CCND2, CCNK, CCNL2, CCR2, CCR6, CCR8, CCRL2, CCSAP, CCT5, CD226, CD244, CD274, CD2AP, CD33, CD36, CD40LG, CD44, CD47, CD48, CD5, CD52, CD58, CD72, CD79A, CD82, CD84, CD8A, CD9, CD96, CDC16, CDC25C, CDC42SE1, CDCA4, CDH18, CDHR5, CDK10, CDK9, CDKAL1, CDKL1, CDO1, CDRT4, CDT1, CEL, CELF2, CELSR3, CENPE, CENPF, CENPH, CENPL, CENPP, CENPQ, CENPU, CEP104, CEP112, CEP126, CEP170, CEP295, CEP68, CEP70, CEP78, CERS4, CES1, CES4A, CFAP184, CFAP47, CFAP97, CFH, CFHR3, CFHR4, CHCHD3, CHCHD6, CHD9, CHEK1, CHMP4B, CHMP6, CHP1, CHRNA6, CHST11, CHST12, CHST3, CHURC1, CIDEB, CINP, CIRBP, CISD2, CKAP2L, CKAP4, CLDN15, CLDN7, CLEC3A, CLEC4F, CLECL1, CLGN, CLIP2, CLK3, CLSTN1, CLU, CMBL, CMIP, CMTM3, CMTM4, CNKSR1, CNNM3, CNOT12, CNPY3, CNTN5, CNTNAP2, CNTNAP5, COA8, COG5, COL1A1, COL3A1, COL4A3, COL9A3, COMMD7, COMTD1, COQ2, COQ8A, CORO1B, CORO2A, CPA5, CPA6, CPEB1, CPED1, CPLX1, CPM, CPNE7, CPPED1, CPQ, CPSF4, CPXM1, CRADD, CRB1, CREB1, CRLF2, CRMP1, CRTAM, CRYL1, CSAG1, CSF1, CSF2, CSF2RB, CST7, CSTF3, CT45A10, CTAGE15, CTAGE8, CTBP1, CTDSPL, CTIF, CTLA4, CTNNA3, CTNNB1, CTNND2, CTSB, CTSD, CTSF, CTSL, CTSW, CUBN, CUEDC1, CUL4A, CUTC, CX3CR1, CXCL5, CXCR6, CXXC4, CXorf38, CXorf65, CYB561A3, CYFIP2, CYLD, CYP19A1, CYP27B1, CYP4F2, CYP4F22, CYP4V2, CYREN, CYSLTR1, CYTH1, CYTH3, CYTH4, DACH1, DAP, DAPK2, DAPP1, DARS2, DBNDD2, DBNL, DCDC1, DCLRE1B, DCUN1D2, DDN, DDTL, DDX11, DDX53, DDX6, DEDD, DEDD2, DENND10, DENND11, DENND5A, DEPDC7, DGAT1, DGKE, DGKG, DHDDS, DHFR2, DHRS1, DHRS11, DHRS4L2, DHRSX, DIRAS3, DIS3L, DIXDC1, DKK2, DLD, DLG2, DLGAP4, DMC1, DMRT3, DMTF1, DNAAF9, DNAH12, DNAH14, DNAH3, DNAJA3, DNAJB14, DNAJB6, DNAJC1, DNAJC15, DNAJC5, DNAJC6, DNM1, DNMBP, DNMT3B, DOCK3, DOCK5, DOK5, DOK7, DOP1B, DOT1L, DPEP1, DPEP2, DPP6, DPY19L1, DPY19L2, DPYD, DRP2, DSE, DSEL, DSG2, DSN1, DSTN, DTL, DTNA, DTNBP1, DTWD2, DUS2, DUSP14, DUSP16, DUSP19, DUSP4, DUSP5, DUSP7, DVL2, DYNC1I1, DYSF, DZIP1, E2F7, EBAG9, EBF2, EBI3, ECI1, EDEM1, EDN2, EEF1A2, EEF1B2, EEIG2, EEPD1, EFNA3, EFNA4, EHBP1L1, EHD1, EHD3, EHD4, EHHADH, EHMT2, EIF2AK2, EIF2D, EIF2S3, EIF3C, EIF3G, EIF4E2, EIF5, ELAPOR1, ELAVL2, ELF3, ELK3, ELK4, ELL, ELMO1, ELOVL7, EMC9, EME1, EML4, EMP1, ENAH, ENC1, ENTPD2, ENTPD4, EOLA1, EOLA2, EPB41L1, EPCAM, EPHA6, EPHB1, EPHB4, EPHX1, EPHX4, EPRS1, EPSTI1, ERAP2, ERBB4, ERCC4, ERCC8, ERI1, ERI2, ERLIN2, ERN1, ERO1B, ERP44, ESCO2, ESYT3, ETV1, ETV6, EVI2A, EVI2B, EVPL, EXO1, EXOC3, EXOC4, EXOC7, EXOC8, EXOSC9, EYA1, EYA4, EZH2, F8A1, FAIM2, FAM107B, FAM117A, FAM120AOS, FAM124B, FAM131B, FAM131C, FAM149A, FAM171A1, FAM185A, FAM209A, FAM20B, FAM220A, FAM221A, FAM241A, FAM43A, FAM47E, FAM50B, FAM53B, FAM78B, FAM81A, FAM86B1, FAM89A, FAM89B, FAM90A1, FAM90A7, FANCD2, FANCF, FANCL, FASN, FASTKD3, FAT4, FBRSL1, FBXL2, FBXL7, FBXO22, FBXO25, FBXO28, FBXO4, FBXO6, FBXW2, FCER2, FCHSD1, FGF2, FGF9, FGFR3, FGFRL1, FH, FHIT, FHL1, FHOD3, FICD, FIRRM, FIS1, FKBP10, FKBP14, FKBP9, FLI1, FLT1, FLT3, FLVCR1, FLVCR2, FLYWCH2, FMC1-LUC7L2, FMN2, FMNL1, FN1, FN3K, FNBP1, FNDC10, FNDC3B, FNDC9, FNTB, FOS, FOSL2, FOXA1, FOXC1, FOXM1, FOXP1, FOXP2, FOXRED1, FRAT2, FRMD1, FRMD8, FRY, FRYL, FSAF1, FSCN1, FUCA2, FURIN, FUT7, FXN, FXYD5, FYN, FYTTD1, G6PD, GAB3, GABPB2, GABRB2, GADD45B, GALNT2, GAPVD1, GAR1, GAREM2, GARIN1A, GARIN5A, GATA2, GATA3, GBA3, GBP5, GCH1, GCHFR, GCNT1, GCSAML, GDE1, GDF11, GDPD5, GEM, GEMIN8, GEN1, GGPS1, GIGYF1, GIMAP1, GIMAP4, GIMAP5, GIMAP6, GIMAP7, GIMAP8, GIPR, GLDC, GLI4, GLIPR2, GLIS2, GLIS3, GLMP, GLRX, GLS2, GLUD1, GLUL, GLYCTK, GMFG, GNA12, GNAI1, GNAL, GNAQ, GNB2, GNB4, GNB5, GNG4, GNLY, GNPAT, GNPNAT1, GOLGA2, GOLGA7, GOLGA7B, GOLGA8N, GOLGA8O, GORAB, GPAT3, GPD2, GPHN, GPLD1, GPR137B, GPR153, GPR160, GPR161, GPR174, GPR18, GPR183, GPR27, GPR37, GPR68, GPR84, GPR87, GRB2, GRHPR, GRIA4, GRIK5, GRIN1, GRK5, GRM2, GSAP, GSDMD, GSN, GSPT1, GSTCD, GTF2A1, GTF2H2C_2, GTF2IRD2B, GTPBP1, GTPBP10, GUCD1, GUCY1A2, GUCY1B1, GZMA, H1-0, H1-2, H2AZ1, H3-3B, HADH, HAGHL, HAPLN3, HAUS3, HAVCR2, HCFC1R1, HCN4, HCST, HDAC4, HDAC8, HDC, HDDC2, HDGFL1, HDHD2, HEATR1, HECTD3, HEG1, HELZ2, HERC5, HES6, HEXIM1, HGS, HHAT, HHEX, HIRIP3, HK1, HLA-B, HLA-C, HLA-DMA, HLA-DMB, HLA-DOB, HLA-DPB1, HLA-DQA1, HLA-DQA2, HLA-DQB2, HLA-DRA, HLA-DRB5, HLA-E, HLA-F, HLA-G, HLX, HMCN1, HMGCLL1, HMSD, HMX2, HNRNPH3, HNRNPLL, HOMER3, HOPX, HOXA7, HOXB2, HOXC8, HOXD13, HOXD3, HOXD4, HOXD8, HPGDS, HPS4, HPSE, HROB, HSD17B1, HSD17B10, HSH2D, HSPA2, HSPA4L, HTR2B, HUNK, HYCC1, IARS2, IBA57, ICA1, ICA1L, ICE1, ICOS, ID2, ID3, IER2, IER5L, IFI27L1, IFIT1, IFITM1, IFITM10, IFITM2, IFITM3, IFNAR1, IFRD1, IFT56, IGF1, IGFBP7, IGLL1, IGSF3, IGSF9B, IKZF3, IKZF5, IL10, IL10RA, IL12A, IL13RA1, IL13RA2, IL16, IL1R1, IL1R2, IL1RAP, IL1RN, IL23R, IL2RB, IL3RA, IL6R, IL9R, ILDR1, ILRUN, IMMP1L, IMPDH2, INAFM2, INF2, INKA2, INPP4B, INPP5A, INPP5F, INPPL1, INSL3, INSL6, INTS12, INTS6L, IPO5, IPO7, IPO9, IQGAP2, IQSEC1, IRAK2, IRF2BP1, IRS1, ISOC1, ISX, ISYNA1, ITCH, ITGA2, ITGA4, ITGA5, ITGA9, ITGAX, ITGB1, ITGB7, ITIH4, ITM2A, ITPKA, ITPKB, ITPRIP, ITSN1, JADE1, JAK1, JAK2, JAK3, JARID2, JMJD4, JMJD7, JPH3, KANSL3, KCNA6, KCNC4, KCND2, KCNG3, KCNH4, KCNH8, KCNJ3, KCNK1, KCNK10, KCNK4, KCNK9, KCNMA1, KCNQ3, KCNQ5, KCTD20, KCTD21, KCTD3, KDM2A, KEL, KHK, KIAA0319, KIAA0586, KIAA1217, KIF12, KIF14, KIF1B, KIF21B, KIF3C, KIF5A, KIR2DL4, KIR2DS4, KLC1, KLC2, KLF11, KLF4, KLF6, KLF8, KLHDC10, KLHDC4, KLHL12, KLHL2, KLHL20, KLHL22, KLHL35, KLHL36, KLHL4, KLHL6, KLRC1, KLRK1, KPNA6, KRAS, KTI12, KYNU, L1CAM, LAIR2, LAMA1, LAMA5, LAMC1, LAMP1, LAMP3, LAMTOR3, LAPTM4A, LARP1B, LARP7, LASP1, LAT2, LATS2, LBR, LCE1B, LCE1E, LCN10, LCN6, LDAF1, LDHC, LDLRAD3, LDOC1, LEPR, LEPROTL1, LFNG, LGALS3, LGALS3BP, LGALS8, LGR4, LGSN, LIG1, LIMK1, LIN28B, LIN7A, LIN9, LITAF, LIX1L, LMBR1L, LMF1, LMNA, LMO4, LMTK1, LNPK, LONRF3, LOXL1, LOXL3, LPA, LPAR6, LPCAT1, LPCAT3, LPIN2, LRCH1, LRCH2, LRCH3, LRGUK, LRIG1, LRP11, LRP12, LRP3, LRP5, LRRC3, LRRC39, LRRC8B, LRRC8C, LRRFIP1, LRRK1, LSM4, LSM8, LSP1, LTBP3, LTF, LTK, LUC7L2, LURAP1L, LUZP1, LUZP2, LVRN, LYL1, LYN, LYPLAL1, LYSET, LZTS1, MACROD1, MAD2L1, MAFF, MAGEA12, MAGEC1, MAGI1, MAGI3, MALRD1, MAMDC2, MAN1A1, MAN1A2, MAP10, MAP2, MAP2K3, MAP2K6, MAP2K7, MAP3K1, MAP3K14, MAP3K7CL, MAP4K4, MAP7D1, MAPDA, MAPK10, MAPK14, MAPK6, MAPK8IP3, MAPK9, MAPKAPK2, MAPKBP1, MARCHF6, MARCKS, MARK1, MARK3, MARVELD1, MAST1, MAST4, MASTL, MATCAP1, MATK, MB, MBD2, MBNL3, MCCC1, MCL1, MCM2, MCM5, MCM6, MCM7, MCMBP, MCRIP1, MCTP2, MCUB, MDK, MDM2, MDM4, ME3, MEAK7, MECOM, MED10, MED12L, MED15, MEIS3, MEPCE, METAP1, METRNL, METTL14, METTL18, METTL21A, METTL2B, METTL6, METTL8, MEX3D, MFSD8, MGLL, MGME1, MGST3, MIA3, MIB2, MICAL2, MIER2, MIOS, MIS12, MIS18BP1, MKLN1, MKNK1, MLH1, MLLT11, MLXIP, MMAA, MMAB, MMP16, MND1, MOB2, MOB3B, MOB3C, MOBP, MORF4L1, MPHOSPH8, MPHOSPH9, MPPE1, MPZ, MPZL2, MPZL3, MRC2, MRFAP1, MROH7, MRPL24, MRPL36, MRPL39, MRPS14, MRPS18B, MRTFA, MSC, MSH3, MSH5, MSH6, MSN, MSR1, MSRB3, MT1X, MTA1, MTERF2, MTHFD2L, MTHFS, MTIF2, MTMR7, MTOR, MTRR, MTSS1, MTX2, MUC4, MUTYH, MVP, MX2, MXD1, MXRA7, MYB, MYH10, MYLIP, MYO10, MYO1B, MYO1E, MYO1F, MYO7A, MYO9B, MYRF, MYRIP, MYT1, MZF1, NAA50, NAAA, NAALAD2, NAB1, NACC1, NACC2, NAGA, NAMPT, NAP1L1, NAPB, NAPSA, NARF, NAV1, NBDY, NBEA, NBL1, NBN, NBPF10, NBPF14, NBPF3, NBPF8, NBPF9, NCAM2, NCAN, NCAPG, NCK1, NCK2, NCKAP1L, NCKAP5L, NCOA2, NCOA3, NCOA7, NCOR2, NCSTN, NDFIP2, NDNF, NDRG1, NDUFA5, NDUFA7, NDUFS1, NECAP2, NECTIN2, NEDD1, NEFH, NEK4, NEK7, NELL2, NET1, NF1, NF2, NFASC, NFATC3, NFE2, NFE2L3, NFIC, NFXL1, NGFR, NGRN, NHERF2, NIBAN2, NICOL1, NIM1K, NIN, NINJ2, NKAIN2, NKD1, NKG7, NKX2-1, NLRC3, NLRC5, NLRP2, NMRAL1, NMRK1, NMT2, NMU, NOL4L, NOMO1, NOTCH2, NPDC1, NPIPA1, NPNT, NPTX1, NQO2, NR2F1, NR3C2, NR5A2, NR6A1, NRARP, NREP, NRF1, NRIP1, NRIP3, NRP1, NRROS, NSD2, NSL1, NT5C3B, NT5E, NTRK1, NTRK2, NTSR1, NUCKS1, NUDCD2, NUDT1, NUDT11, NUDT13, NUDT14, NUDT16, NUGGC, NUP133, NUP37, NUTM2B, NWD2, NXN, NXPH1, NXPH3, NXPH4, NXT2, OAS3, OASL, OCEL1, ODAD1, ODAD2, ODAPH, ODR4, OGA, OLFM1, OLFML2A, OLIG3, OPCML, OR2A7, OS9, OSBP, OSM, OSTF1, OTOGL, OTUD1, OTUD5, OTULIN, P2RX4, P2RY10, P2RY14, P2RY8, P3H4, PABPC4, PACS2, PACSIN2, PACSIN3, PAG1, PALLD, PALM2AKAP2, PALS1, PAM, PANK3, PANK4, PAPSS1, PARD6A, PARD6G, PARM1, PARP1, PARP2, PARP3, PARVG, PATJ, PATZ1, PBLD, PBRM1, PBX3, PBX4, PBXIP1, PCBD2, PCBP2, PCBP3, PCDH15, PCDH7, PCDH8, PCDHGA10, PCDHGA11, PCED1A, PCID2, PCLAF, PCLO, PCMTD2, PCNA, PCNX1, PCYT1A, PDAP1, PDCD1, PDCD1LG2, PDCD2L, PDCD6, PDE1B, PDE2A, PDE4A, PDE4DIP, PDE5A, PDE6B, PDE7B, PDE9A, PDGFA, PDGFRB, PDIA2, PDK4, PDLIM7, PEAK3, PELI3, PEPD, PEX19, PFAS, PFKL, PGAP2, PGK1, PGRMC2, PHC2, PHETA1, PHF19, PHOSPHO2, PHOSPHO2-KLHL23, PHOX2B, PI15, PI16, PICALM, PICK1, PIGC, PIGO, PIGS, PIK3AP1, PIK3C2G, PIK3CB, PIK3R6, PIM3, PIP4K2A, PIP4P2, PITPNC1, PITPNM1, PITX1, PITX2, PKMYT1, PKNOX1, PKP2, PLA2G12A, PLAC1, PLAG1, PLAU, PLAUR, PLB1, PLCB2, PLCXD1, PLD1, PLD6, PLEC, PLEK, PLEKHA2, PLEKHA5, PLEKHG4, PLEKHG7, PLEKHH1, PLEKHM1, PLIN2, PLK4, PLOD1, PLP2, PLPPR2, PLSCR3, PLTP, PLXNA1, PLXNC1, PLXND1, PMAIP1, PMEPA1, PMF1, PMFBP1, PMPCB, PMS2, PNKD, PNMA6A, PNPLA6, POC1A, PODXL2, POFUT3, POLA1, POLA2, POLD1, POLD2, POLN, POLR2J, POMZP3, POPDC3, POT1, PPA2, PPARA, PPARD, PPARGC1A, PPFIA4, PPIC, PPID, PPM1H, PPP1R12A, PPP1R13L, PPP1R16B, PPP1R18, PPP1R2, PPP1R35, PPP1R3B, PPP1R3D, PPP1R3E, PPP1R9A, PPP1R9B, PPP2R3C, PRAG1, PRDM11, PRDM15, PRELID3B, PREX1, PRF1, PRKAR2A, PRKAR2B, PRKCA, PRKCQ, PRKDC, PRKX, PRMT1, PRMT3, PRNP, PROM1, PRPF39, PRPF6, PRPSAP1, PRSS57, PRXL2B, PSAP, PSMC2, PSMC3IP, PSMD5, PSMG4, PSTPIP2, PTCD1, PTCHD4, PTEN, PTGFR, PTGFRN, PTGIS, PTGS1, PTGS2, PTP4A3, PTPA, PTPN1, PTPN14, PTPRD, PTPRJ, PTRH1, PTTG1IP, PWWP2B, PXDNL, PXMP2, PXYLP1, PYCR2, PYGO1, QTGAL, R3HDM1, RAB11FIP4, RAB11FIP5, RAB15, RAB27A, RAB27B, RAB29, RAB31, RAB33A, RAB36, RAB3B, RAB3D, RAB44, RAB6B, RABEP2, RABL2A, RAD23B, RAD51C, RAD54B, RAI1, RALGDS, RAPGEF3, RAPH1, RARG, RASA3, RASAL3, RASD2, RASGEF1A, RASGEF1B, RASSF2, RASSF3, RASSF6, RAVER2, RBBP5, RBBP8, RBFOX2, RBM38, RBM47, RBMS1, RBMS2, RBPJ, RBPMS, RCAN2, RCBTB1, RCBTB2, RCCD1, RCN3, RCOR3, RDH14, RDM1, RECQL4, RELT, RETREG1, RETREG3, REV3L, REXO2, RFC5, RFTN1, RFX8, RGL4, RGMB, RGPD1, RGPD5, RGS1, RGS10, RGS13, RGS3, RGS5, RGS6, RGS9, RHBDD2, RHNO1, RHOB, RHOBTB2, RHOF, RHOG, RIC1, RIGI, RIMOC1, RIMS2, RIMS3, RIN3, RINT1, RIPOR1, RIPOR2, RLIM, RMDN2, RMI1, RMND5B, RNASE1, RNASEH2A, RNF125, RNF14, RNF141, RNF144B, RNF149, RNF157, RNF2, RNF24, RNF32, RNFT2, RO60, ROBO2, ROR2, RORC, RPL12, RPL34, RPL4, RPLP0, RPP25, RPS12, RPS26, RPS3, RPS5, RPS6KA1, RPS6KA3, RPS6KA5, RRAD, RRAGD, RSU1, RTL3, RTL8A, RTTN, RUBCN, RUBCNL, RUNDC3B, RUSC2, RWDD2B, RYBP, RYR1, S100A10, S100A11, S100A13, S100A4, S100P, S1PR1, S1PR4, SACS, SAGE1, SALL2, SAMD1, SAMD13, SAMD14, SAMSN1, SAMTOR, SAPCD2, SAXO6, SBNO2, SCAF11, SCAF4, SCAMP5, SCARB1, SCARB2, SCARF2, SCCPDH, SCD5, SCHIP1, SCLT1, SCN9A, SCOC, SCPEP1, SDC4, SDCBP, SDCCAG8, SDE2, SDF4, SDHA, SDHAF4, SEC11A, SEC14L1, SEC14L2, SEC23IP, SEC24B, SECTM1, SELENOO, SELENOW, SEMA4A, SEMA4D, SEMA6B, SEPTIN10, SEPTIN3, SERINC4, SERINC5, SERPINB8, SERPINB9, SERPINE1, SERPINE2, SERTAD3, SETBP1, SFMBT2, SFXN3, SGCA, SGCZ, SGK1, SGSM1, SGTB, SH2D3C, SH2D4A, SH3BGRL3, SH3BP2, SH3BP5, SH3GL3, SIGLEC12, SIGLEC5, SIGLEC7, SIKE1, SIPA1L1, SIRPG, SIRT7, SIT1, SIVA1, SIX1, SIX3, SKA2, SKI, SLAIN1, SLAMF1, SLAMF6, SLC12A6, SLC12A8, SLC14A2, SLC16A5, SLC17A5, SLC17A9, SLC18B1, SLC22A17, SLC24A1, SLC25A25, SLC25A40, SLC25A43, SLC25A44, SLC25A45, SLC25A53, SLC26A11, SLC26A2, SLC26A4, SLC26A6, SLC27A2, SLC27A3, SLC27A5, SLC2A3, SLC30A1, SLC33A2, SLC35A2, SLC35B4, SLC35C1, SLC35D2, SLC35F6, SLC37A3, SLC39A11, SLC40A1, SLC43A2, SLC43A3, SLC44A2, SLC4A11, SLC4A7, SLC9A9, SLC9B2, SLC9D1, SLCO4A1, SLFN12, SLFN5, SLIT1, SLITRK1, SMAD3, SMAGP, SMARCA2, SMC1A, SMC1B, SMCO4, SMIM29, SMIM30, SMN2, SMOX, SNAP23, SNAPC2, SNRNP35, SNX1, SNX10, SNX18, SNX27, SNX5, SNX9, SOBP, SOCS3, SOD2, SOHLH2, SORD, SORT1, SOWAHC, SOX13, SOX2, SOX30, SP100, SPAG6, SPARC, SPATA13, SPATA20, SPATA6L, SPHK1, SPINK5, SPIRE1, SPMIP4, SPR, SPRTN, SPTBN1, SPTBN2, SPTBN5, SRD5A1, SRD5A3, SRGAP2, SRGAP2B, SRGN, SRMS, SRPK2, SSBP3, SSH3, SSTR2, ST3GAL2, ST6GAL1, ST6GALNAC6, ST7L, ST8SIA1, ST8SIA6, STAC3, STAMBPL1, STAP1, STARD3, STARD9, STAT3, STAT4, STEAP1, STIM1, STK17A, STK32C, STK33, STK38, STK4, STK40, STOM, STON1, STON2, STOX2, STX10, STX1A, STX3, STX6, SUFU, SUMF1, SUN2, SUOX, SUPT3H, SURF2, SUSD4, SV2C, SVIP, SWAP70, SWT1, SYN1, SYNE2, SYNJ2, SYNPO, SYTL1, SYTL3, TAB3, TADA2A, TAF1A, TAF4B, TAF6, TAGLN2, TAMALIN, TANC1, TAP2, TARP, TATDN3, TBC1D10A, TBC1D12, TBC1D2B, TBC1D3F, TBC1D5, TBC1D9, TBCD, TBCE, TBL1XR1, TBX3, TBXAS1, TC2N, TCAF1, TCEA1, TCEAL1, TCF4, TCF7, TCIRG1, TCTN3, TDRD7, TEAD4, TEDC1, TEDC2, TEN1, TENT4A, TENT4B, TEP1, TES, TESC, TESK1, TESMIN, TET2, TEX264, TEX9, TFEB, TFEC, TG, TGFB1, TGFBR2, TGFBR3, THADA, THAP5, THAP6, THBS1, THBS4, THEM4, THSD7A, THSD7B, TIAL1, TIAM2, TIMP1, TIPE1, TJP2, TK1, TKFC, TLCD1, TLCD5, TLE1, TLE3, TLL2, TLN1, TLNRD1, TLR5, TLR7, TLX2, TM6SF1, TM7SF3, TM9SF2, TMBIM1, TMC1, TMED1, TMED5, TMEM106B, TMEM120A, TMEM121, TMEM127, TMEM128, TMEM131L, TMEM134, TMEM140, TMEM156, TMEM161B, TMEM163, TMEM164, TMEM168, TMEM183A, TMEM209, TMEM230, TMEM238, TMEM250, TMEM42, TMEM50B, TMEM53, TMEM59, TMEM9B, TMPRSS11B, TMPRSS13, TMSB4X, TMT1A, TNFAIP6, TNFRSF11B, TNFRSF12A, TNFRSF18, TNFRSF19, TNFRSF1A, TNFSF10, TNFSF11, TNFSF12, TNFSF12-TNFSF13, TNFSF4, TNFSF8, TNFSF9, TNIP3, TNPO1, TNS3, TNXB, TOGARAM2, TOM1L1, TOR3A, TOR4A, TOX2, TP63, TPCN2, TPD52L1, TPMT, TPPP, TPR, TPSAB1, TPSG1, TRAF3, TRAF5, TRAF7, TRAFD1, TRAIP, TRAPPC14, TRDN, TRERF1, TRIB1, TRIM10, TRIM15, TRIM16, TRIM2, TRIM36, TRIM4, TRIM44, TRIM49, TRIM56, TRIP4, TRIP6, TRMO, TRMT10A, TRMT61A, TRPC3, TRPC4AP, TRPM4, TRPM7, TRPV2, TRRAP, TSHZ2, TSLP, TSNAX, TSPAN12, TSPAN15, TSPAN32, TSPO, TSTD1, TTC12, TTC16, TTC21B, TTC38, TTC7B, TTF2, TTLL11, TTLL7, TTYH2, TUBGCP2, TUBGCP3, TUFT1, TULP4, TUSC3, TUT7, TVP23A, TVP23C-CDRT4, TWIST1, TXK, TXLNA, TXLNG, TXNIP, UBA7, UBAC2, UBAP1, UBASH3B, UBE2F, UBE2O, UBE2Q2, UBQLN1, UBXN10, UCK2, UFSP1, ULBP2, UMODL1, UNC119, UNC93B1, UNG, USF3, USP19, USP3, USP35, USP44, USP45, USP51, UTS2B, VAMP2, VAMP3, VAMP7, VASH1, VASH2, VASP, VAV1, VAV2, VCF1, VCF2, VILL, VPS16, VPS35L, VSIG10, VSIR, VWCE, VWDE, WASF1, WASL, WBP1L, WDFY4, WDHD1, WDR11, WDR25, WDR3, WDR59, WDR7, WHRN, WIPF1, WIPI1, WNT1, WNT10A, WTIP, WWOX, XCL1, XCL2, XIAP, XKR8, XPC, XRCC3, XXYLT1, XYLT2, YEATS4, YJEFN3, YOD1, ZBED11, ZBED3, ZBED8, ZBTB37, ZBTB40, ZBTB41, ZBTB46, ZBTB48, ZBTB7A, ZBTB8A, ZC2HC1C, ZC3H12D, ZC3H14, ZC3H3, ZC3H7A, ZC3HC1, ZCCHC18, ZCCHC24, ZDBF2, ZDHHC1, ZDHHC6, ZDHHC9, ZEB2, ZFAND5, ZFHX3, ZFP30, ZFP62, ZFPM1, ZFYVE28, ZFYVE9, ZGRF1, ZMAT1, ZMIZ1, ZNF10, ZNF124, ZNF138, ZNF14, ZNF146, ZNF165, ZNF205, ZNF219, ZNF25, ZNF254, ZNF256, ZNF268, ZNF280C, ZNF286A, ZNF3, ZNF33B, ZNF362, ZNF367, ZNF391, ZNF397, ZNF43, ZNF451, ZNF469, ZNF470, ZNF480, ZNF501, ZNF510, ZNF517, ZNF525, ZNF543, ZNF549, ZNF558, ZNF559, ZNF57, ZNF575, ZNF582, ZNF587, ZNF618, ZNF619, ZNF621, ZNF622, ZNF655, ZNF669, ZNF670, ZNF672, ZNF678, ZNF681, ZNF684, ZNF695, ZNF714, ZNF761, ZNF77, ZNF772, ZNF780A, ZNF785, ZNF792, ZNF800, ZNF839, ZNF844, ZNRF1, ZNRF2, ZRANB3, ZSCAN12, ZSCAN16, ZSCAN25, ZSCAN31, ZXDB, ZYG11A, ZYX

Column: 41467_2025_67171_MOESM4_ESM.xlsx-Supplemental_Table_2-Unnamed_2
Genes (34): ATR, ATRIP, ATRX, BOD1L1, BRCA1, BRCA2, CHEK1, CHEK2, DDX39A, DNA2, EXO1, EZH2, FANCA, FANCD2, FANCM, HLTF, MRC1, MRE11, MUS81, PARP1, POLD3, RAD51, RAD51B, RAD51C, RAD51D, RFWD3, RIF1, SMARCAL1, TIMELESS, TIPIN, TOP2A, TP53BP1, VHL, ZRANB3
